Gene lists read by software from the paper's tables and supplementary files (Rummagene). Names were converted to human gene symbols, whatever the organism studied; row order is not kept.

Genes (5): KRT1, KRT5, KRT4, KRT3, KRT7
Column: NOP2-13-e70925-s002.docx-0-Item

Paper: PMC13652517
